Paper: PMC11586294
Gene lists read by software from the paper's tables and supplementary files (Rummagene). Names were converted to human gene symbols, whatever the organism studied; row order is not kept.

Column: CRJ-18-e70022-s006.docx-1-Gene_ID
Genes (40): SRD5A1, EDC4, CP, AIFM3, ARIH1, MAPK8IP3, MPV17, PTGDS, DUSP4, GABRE, B3GNT7, IL13RA1, CELF6, ZNF30, AGER, PCSK6, TPSB2, NRIP3, HSF4, PCDH17, TNRC6B, B4GALT1, CLDN4, LDOC1, PGGHG, TNXB, HLF, RNF144A, COL6A6, POLR3G, CCDC78, CSAD, FGFR4, ARPC4, YIPF1, GNAO1, CAPN12, CPNE7, MAP2K5, SPTBN5

Column: CRJ-18-e70022-s006.docx-2-Candidate_genes
Genes (12): LDOC1, B3GNT7, NRIP3, TPSB2, AGER, CAPN12, CPNE7, HSF4, GABRE, DUSP4, HLF, PCSK6
